Paper: PMC12584880
Source: Rummagene, which extracts columns of genes from supplementary tables. Genes are given as human symbols even where the study used another organism, and not in the table's order.

Column: Supplementaryfile1.docx-1-Marker
Genes (22): CCR6 CCR7 CD14 CD163 CD19 CD24 CD27 CD33 CD34 CD38 CD4 CD5 CD68 CD8A CX3CR1 CXCR3 CXCR4 FOXP3 IL3RA MME MYD88 NCAM1

Column: Supplementaryfile1.docx-2-Marker
Genes (14): B3GAT1 CCR2 CCR7 CD14 CD163 CD38 CD4 CD86 CD8A FOXP3 IL7R NCAM1 PECAM1 PTPRC
